Paper: PMC6587877
Source: Rummagene, which extracts columns of genes from supplementary tables. Genes are given as human symbols even where the study used another organism, and not in the table's order.

Column: BIMJ-61-406.nxml--Gene_Name
Caption: sum of squared correlations with the cytokine markers (weights α are given in Table **4**)  The 40 highest β weights from the resulting model for the gene expression and cytokine markersGene NameAASDHAQP8AZIN1BIRC2C11orf60C12orf5C16orf61C20orf15C9orf41CEACAM4CGB5DKFZp779DMRTC1DPM1DUSP19FAM98AFASTKD1GTPBP8HIGD1AHIST1H3AHSPH1IPO7KIAA1841KPNA2KPNA2_AMEF2BMEMO1MFSD1MINPP1MRPL42NDUFAF4NOC3LPTGR1RPP40SGMS2SIGLEC11SNX16TAC4TCEB1TRIM16L
Genes (14): KPNA2 SGMS2 MINPP1 PTGR1 CMC2 NDUFAF4 SANBR DHX35 AASDH SNX16 TIGAR HSPH1 AZIN1 TAC4

Column: BIMJ-61-406.nxml--Gene_Expression_Values
Genes (37): AZIN1 DUSP19 ELOC SIGLEC11 HIGD1A MRPL42 IFT46 H3C1 DHX35 CGB5 DPM1 AQP8 RPP40 BIRC2 CEACAM4 NDUFAF4 MEF2B MEMO1 TAC4 MINPP1 GTPBP8 IPO7 SANBR MFSD1 AASDH SGMS2 PTGR1 TIGAR CARNMT1 CMC2 HSPH1 FASTKD1 NOC3L DMRTC1 KPNA2 TSLIG3A SNX16
